Paper: PMC10787115
Source: Rummagene, which extracts columns of genes from supplementary tables. Genes are given as human symbols even where the study used another organism, and not in the table's order.

Column: mmc1.xlsx-m5C_site_in_HCC-Unnamed_42
Caption: Supplementary Table S1The list of mRNA m5C sites in HCC
Genes (778): STK11 GLIPR2 PLCXD1 SCAMP4 EPB41 CABIN1 GRK2 WDTC1 ATG12 MYO5B TSPYL2 MOSPD3 SMUG1 MAT1A ZNF844 EMP2 PLVAP SREBF2 RAB1B ATG16L2 ETF1 CALM3 VPS37D SRCAP ZNF652 VPS53 SLC35F6 ANKRD40 ITGA7 TPRN TBL1X PHF11 UAP1 TKFC FZD4 EPB41L4B KIAA1191 CBX7 TOR1AIP2 LETM1 DBR1 ERF GPAA1 KANK2 COL5A3 PHETA1 RHOBTB3 LRP5 RAI1 MRI1 ING5 BTBD3 SRSF11 MXD4 NDUFB1 VKORC1 IFNLR1 PIGO CUX1 LUZP1 ARSD SLC46A1 EEF2 IL2RB ZBTB22 CDC42BPG WTIP ZNF628 MAPK3 FBLIM1 ZNF513 TTC22 IL7R ELK1 PAXIP1 HDLBP EIF3H MMP24 MYO10 MICALL1 HLA-C EXOSC6 ZNF74 RELL2 VHL RNF125 PRRG4 CXXC5 PEX11G C1S TXN NCOR2 SIN3A TAF8 SMG1 RPL7L1 ZNF529 UGGT1 LRRC42 RBKS ZDBF2 RPS2 NDUFB7 MPI GATA6 BOK PPP2R5C PLOD3 DHRS7 KIF1C TBC1D16 KAT14 IRGQ SPTBN2 A2M PJA1 LIN54 PDPK1 IFT54 HTRA3 ANKRD23 BICD2 PRPF40B TNS1 C5 PNKD TPMT TTPA VMAC ZMYM3 CCDC9B C2CD2L PURB ARHGEF40 PEX26 PPP1R12C MAPKBP1 TADA3 SIKE1 RAB21 PFKL NDFIP1 CASP7 SIAE FLNA EIF3L TAOK2 ARHGEF25 BCAM STK32C PRRC2A NCDN FBXO27 PRADC1 TGFBRAP1 EPN2 NFAT5 NPC1L1 MICOS13 CAMK2N1 CTSD ABHD14A GPAT2 RRAS BAIAP2L2 SNX27 MAP3K5 NOL9 NUCB1 SLC35E3 TAF4 HBA2 CCDC125 ENTREP3 EEF2K HM13 NDUFA3 NOTCH3 GRK6 NT5DC2 NUAK2 RPL28 TONSL RNF207 SLC25A23 BRD7 EXOSC5 SRSF4 ECHS1 MCM4 MDM4 CLU ATG13 COL4A1 PPFIA1 LPGAT1 LRRC57 GYS2 FN1 TJAP1 CAPS WFS1 CCNL2 NCKAP1 CXCL16 ZNF669 RABL6 NUDT19 GDF7 CRCP ACSS1 AHR GLTPD2 SYT11 CXorf38 CDKN2A LAMC3 ARSB TAF1 NUBPL APOL1 LDHD TMEM219 RBM43 PPFIBP1 BNIP2 COPS8 AP5B1 GLCCI1 SLC38A7 CWC27 DBT TRAPPC2 ZNF426 NHLRC2 HOOK3 ADPRM CLPX DIAPH2 EIF4B EPG5 ATP6V0A2 FBXL18 DUSP5 AGAP9 SAMD4B CNGA1 MS4A7 H3-3B SULF2 SDE2 RINL SPSB1 DNAH1 WNT4 PPP1R13L ENHO SPATA20 SMARCE1 CHPF2 MTFMT DPP4 RNASEH1 LPP UAP1L1 NACC2 GLB1 CCDC43 ZDHHC9 TTC7B NR2F1 FARS2 ERBB2 CLPTM1 NFAM1 LRRC25 UFSP1 ZNF566 GOLM2 ATF6 OSMR RAB29 LIN52 PER2 SAMD11 RGS11 FAABTP TFR2 VPS26C RNF19B MEX3C PCOLCE SLC27A5 LONP2 MAMDC4 CEBPA PVRIG SPINT2 ADAM19 SERPINA6 SIK2 AP1M1 LY6G5B MMACHC ZMYND15 CHST2 WHAMM JAK3 NOP9 PDS5A DCDC2 TECPR1 PTDSS2 PLEKHH3 FTO FOXQ1 INTS7 TUFT1 ARHGEF28 PDXK GNPTG PITPNM2 SHANK3 SPNS2 ZBTB43 ANKRD16 F2 ADGRL1 SLC30A6 DTX3L PPDPF MAPK11 WDR97 UQCRC1 NMT1 AGMAT VSIG4 DNAJC30 MPPED1 PITPNM1 ZNF587 SERPINB9 SFXN3 F11R ZNRF3 EYA3 ZBED3 HFE DENND6A FGFRL1 THBD PGK1 C1orf210 CDIP1 SETD5 SOWAHB MIDEAS RFT1 FOXO1 SEMA3F DAPP1 MRPS5 PET100 NDUFS1 FZD8 RTN3 NUP43 KIAA0319L ZSWIM4 DTD2 DHCR7 SLC35E1 MTG2 C1R ALDH1L1 WIZ C19orf38 IGFBP6 ZDHHC3 ZNF367 ADAMTS4 GOLGA3 PSPH HDGF NUP58 RPS29 TBX2 P3H1 PNPO FGD2 TARBP2 MELTF MTDH RUBCN SLC19A3 INTS2 RRP15 MRPL57 NEK8 SHC2 CINP PNPLA6 AQP1 APOL6 TNNC1 ADA2 PLXNA2 RAB11FIP4 GRB2 COX18 B3GNT7 TMEM176A LSR ARHGEF17 CIZ1 MACROH2A1 LAMB3 PIK3R2 USP36 MTREX PARD6G NSUN2 ZNF320 PRMT7 SLC2A8 ENPP7 NAA15 PDSS2 BCLAF3 CDKAL1 GIPC1 CLCN7 NSD2 GEN1 KLC2 KPNA4 CCAR1 TMEM41A SSR2 EHD2 COL18A1 PEX5 CDK17 GREB1 ARVCF PIAS4 ART4 SRRT MAVS TSC22D1 ADCY5 VARS1 NAA16 ASPG SKIDA1 FGFR1 GFOD1 PSTPIP2 RAB2B C2orf69 YES1 GLB1L ACACB CYB5D2 CSAD SEC24B OTUD3 SMNDC1 EXOC6B TMPO RNASEL TNRC6A GLIS2 ZNF32 LCN12 COG8 PDE8A SERPING1 CYB561D1 GMEB1 VWA8 AGAP3 ACAD10 EVI5 NAAA RCE1 TEX30 QARS1 REEP6 SYNGAP1 SCAF1 MACROH2A2 SMURF2 PPRC1 TMPRSS6 DFFA GABPB2 COL16A1 SMAD3 CAND1 CEP164 LRRC28 TREH IRF1 ZNF839 MYCL TOR4A RSBN1L MARK4 MEGF8 CLIP2 APOA2 P3H4 ZSCAN18 TSPAN18 ASB13 DENR NYNRIN FOCAD STX2 FXR2 LRP1 AFF4 RALBP1 NUP210 STX1B RAB11FIP1 SMAD2 PTEN IL20RB NRTN POFUT1 TMEM127 PGAP6 CRK CHRNA4 CBX5 EIF4EBP2 ZFYVE16 MAZ NEU1 CCDC120 ATXN3 BRI3BP UACA FOSB SOWAHA QPCTL TRAF7 PAM NBEAL2 RCOR1 DOK7 RPS18 PAK4 CHD3 GNE DPY19L4 PRKN RXRB BNIP3 HEATR3 GPR157 AP5Z1 EEF1D KTN1 INPP5A LTBP3 SLC25A45 WDR83OS RRP7A MVD DESI1 UBE2B DDTL INPPL1 SMARCA4 SPG7 RHBG NEK4 VAV1 SZT2 GPALPP1 PTPN4 SP3 NT5DC3 DSP BTBD2 F12 CCDC69 RNF169 CD5L RPL10 APOA5 SPRED1 NGFR PPP2R5B FOXP4 GNAQ PPP2R5D TNFRSF1B YIPF4 ATM ZCCHC2 PDCD6IP EIF2AK4 GALM ALPK3 KRT8 FBXO44 PDE12 RACK1 ABHD15 CAMK1D HIC1 SLC16A11 EEF2KMT DUSP7 SIRT3 PATJ ANKRD24 HEATR5A FOXRED2 TTC31 GFPT1 AMN UNKL PTPRK LONRF1 ZMIZ1 ITGAX FAM53A IFFO2 OSM MROH6 MEGF9 ADAMTS17 ZSCAN5A MYO6 ACAP3 MTM1 RCC1 KIAA0930 HDDC3 TMED4 GTPBP10 TLE3 CNNM2 C1QC FAM107B BTBD19 GNPTAB FAM20B CLIC2 DTX2 RRAD MRC2 HACD2 L2HGDH LMAN1 EPHB6 SELENON OLFM2 MTHFR SSH1 UBAP1L METTL14 ZNF528 NUBP2 CARM1 PTPRCAP NUGGC SERPINA11 RPL17 ARL6IP1 USP6NL DCHS1 NICN1 HLCS DEAF1 ATL3 CPT1A SEC14L4 RMND5B COL5A1 SCAPER LLGL1 HAVCR2 BORCS8 PAPLN PLEKHA2 MYBBP1A DDA1 GATM SCD CHRAC1 DDX51 ZNF445 ZNF700 SPIRE2 AIG1 NIBAN2 S100A13 WIPI1 ATP2A3 PFAS SAMHD1 SHROOM1 SLFN13 IRAK2 OCLN SMAP2 FAM117A PWP2 PC ANKS1A ZPR1 NHSL3 GOT2 CDHR2 RPN1 SEZ6L2 PSIP1 TCFL5 PLSCR3 TRIM66 RNASEH2A MCAM PRXL2C CPM PEAK1 CNTROB NUP155 LYSMD4 DCUN1D2 TXNDC15 TYRO3 LRFN4 ELK4 NDST1 PYROXD2 POLR1G SFXN5 AKR7L HBA1 ANKS4B KHSRP DOCK1 CCDC61 ZNF516 DHODH ADAM15 NEDD4 TMEM198 CPS1 PGF DOCK2 ALKBH4 GNPAT TIMM29 MCFD2 SOX9 EMILIN1 PLCD3 PRKCA BROX GNB4 EPHB4 TAP1 DGAT2 GID8 C17orf107 RPSA GZMM ZNF688 EDEM3 LSM12 LRRC58

Column: mmc1.xlsx-m5C_site_in_HCC-Unnamed_48
Caption: Supplementary Table S1The list of mRNA m5C sites in HCC
Genes (788): UGGT1 MEGF9 ARHGEF40 GDF7 GREB1 ACAD10 FAM107B AGAP3 PSIP1 L2HGDH WIZ LONRF1 NDUFS1 ZSCAN5A RRP15 SMARCE1 BROX ATG13 SRSF4 CARM1 ZBTB43 SSR2 TAOK2 COX18 C1QC CPM SELENON PAXIP1 PDPK1 MTM1 TYRO3 PRMT7 IL2RB ADAM15 NT5DC2 PEX26 GPAT2 APOL6 SPNS2 TNRC6A STK11 SYT11 CXCL16 RAI1 UFSP1 MAPK3 NSUN2 PEX5 TXNDC15 NAA16 SLC19A3 B3GNT7 PARD6G ATF6 ALPK3 GNPTG ACSS1 TREH ECHS1 NSD2 BAHCC1 MRC2 ANKRD16 EPHB6 HDGF SLC16A11 LPGAT1 PCOLCE ADPRM BCAM NUP43 GEN1 ADAMTS17 ZNF669 MEX3C ZNF529 TAF4 MDM4 MOSPD3 FAM117A GPAA1 GFOD1 CCDC43 GALM EPB41 CLCN7 RNASEH1 VPS37D SNX27 CXorf38 TCFL5 LY6G5B ZNF566 SPIRE2 NHLRC2 HTRA3 PLSCR3 MRPS5 NACC2 A2M SLC25A23 LUZP1 RGS11 EDEM3 VSIG4 NCKAP1 AGMAT MRPL57 TRABD2B OSM CHRNA4 DEAF1 PTPN4 AP1M1 DESI1 MAT1A PC MYBBP1A GLIS2 FOCAD TMEM176A AIG1 KPNA4 CNGA1 WDR83OS ZFYVE16 SAMD4B F2 HEATR5A TNS1 PWP2 KIAA1191 MICOS13 NBEAL2 NUCB1 PDCD6IP MS4A7 GLCCI1 NAAA NRTN EIF2AK4 RINL MCAM C2orf69 NMT1 TTC22 ARL6IP1 DHRS7 STX2 FN1 CCAR1 PDXK DUSP7 SLC25A45 DIAPH2 SIN3A ANKRD23 ZSWIM4 PITPNM2 RPS18 NICN1 RPL10 ARHGEF25 PLXNA2 INPP5A PRRC2A VMAC PAK4 MRPS21 DPY19L4 ITGA7 TMPRSS6 KTN1 RELL2 RHBG DBR1 PAPLN CHRAC1 ATP2A3 GNPTAB EIF3H HOOK3 PLVAP EMILIN1 RNF125 UACA SRSF11 CRCP YES1 HACD2 C19orf38 MYO10 ALKBH4 COPS8 APOA5 NDST1 PPP1R12C TRAF7 ZNF74 TMEM41A MIDEAS SOWAHB ZNF445 UQCRC1 LMAN1 ZNF320 ARHGEF17 ERBB2 NUDT19 NEK8 F11R POLR2J3 ART4 GNB4 SLC27A5 DGAT2 REEP6 SPG7 METTL14 PLEKHH3 RNASEH2A ZNF367 TXN COL4A1 SCAMP4 DCHS1 LRRC28 ATP6V0A2 PPDPF IQCJ-SCHIP1 RNF115 LRRC42 SRCAP PDSS2 RHOBTB3 AMN MMP24 PHETA1 DNAH1 DPP4 LIN52 NYNRIN OSMR PDE12 LCN12 HIC1 PER2 DHCR7 SAMD11 CCDC120 PRKCA NFAM1 SLC35E2B BTBD19 SHANK3 SPATA20 SFXN3 BNIP3 GOLM2 IFT54 KANK2 ADAMTS4 LDHD DTD2 BOK RXRB CDK17 NFAT5 SULF2 TSPYL2 TSC22D1 SLC35E3 CAND1 ING5 DOCK1 SEC24B TUFT1 PEAK1 LSR C2CD2L FOSB VPS53 DDA1 HDLBP ETF1 ZNF688 TMED4 ZNF516 ANKRD24 NUBPL MPPED1 ASB13 RAB11FIP1 BORCS8 F12 ZNF426 LRRC58 SMUG1 MMACHC TADA3 FLNA C1orf210 ALDH1L1 PGAP6 PEX11G CYB561D1 NPC1L1 TBL1X MPI HLCS ANKS4B TARBP2 PNPO COL5A3 HAVCR2 SHC2 PITPNM1 DBT PRXL2C PDE8A ZNF32 PRADC1 FGFRL1 SMG1 TJAP1 ABHD14A GLB1L NEK4 SERPINA6 PJA1 TMEM219 MAMDC4 LETM1 EPHB4 RCOR1 POFUT1 CAPS PFAS MXD4 LAMC3 MCM4 POLR1G NIBAN2 LONP2 NDUFB1 ENTREP3 ADCY5 GRB2 GTPBP10 ARHGEF28 TIMM29 DDX51 FBLIM1 LSM12 CLIC2 TTPA RAB1B WTIP LYSMD4 CLPX CCL16 KIAA0930 C1S NCDN EIF3L EPB41L4B PPP2R5B P3H1 SLC38A7 CCDC69 PHF11 INTS7 MTDH SEMA3F RPL28 CALM3 RCE1 SLC35E1 SPSB1 AKR7L ACAP3 PLCXD1 AHR TPRN TSPAN18 ANKRD40 COG8 SKIDA1 STX1B ZDBF2 ELK4 WDTC1 DSP PFKL ITGAX COL16A1 EEF2KMT FAABTP FGFR1 LTBP3 TNNC1 FAM53A CCNL2 ARVCF TOR4A PTEN VAV1 FTO DFFA NUP155 HM13 GRK6 COL18A1 SMAD2 IRAK2 RTN3 SREBF2 MAZ FOXQ1 DDTL TOR1AIP2 SRRT SIKE1 OCLN SP3 GPR157 UBAP1L DENND6A PURB LRP1 PRKN DCUN1D2 GIPC1 TNFRSF1B RBKS KHSRP NT5DC3 IGFBP6 ZMYND15 PGK1 ZNF652 CPS1 VWA8 ATL3 CHPF2 WFS1 TTC7B BRI3BP MAPK11 PPP2R5D TONSL IRGQ MAPKBP1 GLTPD2 VKORC1 S100A13 RAB11FIP4 GABPB2 TTC31 RNF207 GLIPR2 CWC27 RACK1 RNF19B SERPING1 LPP SCAF1 RPS2 EXOC6B EEF2 CXXC5 CUX1 ADGRL1 IL20RB NUP58 DTX2 GATA6 CINP LRP5 RUBCN KLC2 USP36 SLFN13 CCDC125 QPCTL NGFR RPSA ANKS1A CPT1A MACROH2A2 RCC1 ENHO LIN54 UAP1L1 SDE2 TBC1D16 RPL17 CHD3 SLC35F6 PTPRK CLPTM1 PLOD3 ZNF587 CBX7 NOP9 RPN1 SIAE P3H4 GLB1 BAIAP2L2 SYNGAP1 RALBP1 BRD7 FXR2 OLFM2 ZCCHC2 SIRT3 ZNF700 EXOSC6 ZNF839 HLA-C SPRED1 PSPH CABIN1 GPALPP1 CIZ1 SMARCA4 MRI1 HBA1 EPG5 STK32C C17orf107 TMEM198 NOTCH3 TECPR1 CRK SPINT2 DAPP1 MCFD2 ENPP7 JAK3 PNPLA6 VPS26C FOXO1 CAMK2N1 MYO5B NHSL3 BCLAF3 ARSB SETD5 DNAJC30 TKFC ATG12 INPPL1 AATF CEP164 RRP7A FARS2 ASPG BICD2 PET100 LIX1L USP6NL CASTOR2 BTBD2 WHAMM MTHFR CCDC9B SIK2 PTPRCAP NCOR2 GFPT1 ELK1 FBXO27 APOA2 ERF PNMA6A FGD2 RNF169 DUSP5 DHODH LRRC25 IFNLR1 HEATR3 DOK7 CDHR2 TMPO GNE IL7R PRPF40B THBD EIF4EBP2 SEZ6L2 SAMHD1 SOX9 NUAK2 UBE2B MEGF8 EYA3 GYS2 EVI5 PGF TFR2 RPL7L1 MELTF CCDC61 NEDD4 C5 ATG16L2 EPN2 NUGGC EHD2 SFXN5 MVD ZNF528 RRAD PAM FBXL18 MARK4 WNT4 LRRC57 TGFBRAP1 CYB5D2 PVRIG CTSD LLGL1 AP5B1 SLC30A6 NR2F1 TRAPPC2 SMAD3 CHST2 PTDSS2 PLEKHA2 FBXO44 GID8 UAP1 SHROOM1 ZPR1 IRF1 ZBTB22 RSBN1L CDKN2A SERPINA11 C1R VHL DTX3L MTG2 ADAM19 MYCL DCDC2 EEF2K FZD8 TLE3 PPFIBP1 MACROH2A1 TAF8 ACACB SPTBN2 ABHD15 BTBD3 CAMK1D EXOSC5 CSAD GMEB1 KIF1C SSH1 HDDC3 AFF4 SLC2A8 ZNF513 PIAS4 PRRG4 UNKL SCD RBM43 SMURF2 NEU1 APOL1 LRFN4 GNPAT SMNDC1 ATXN3 CBX5 RNASEL H3-3B NUBP2 KRT8 EIF4B ZNF628 SCAPER ARSD RABL6 ZSCAN18 WIPI1 CASP7 RMND5B SLC46A1 GZMM CDIP1 SOWAHA GOT2 TAF1 SMAP2 MROH6 TMEM127 TAP1 TRIM66 DENR PIK3R2 VARS1 ZDHHC3 NDUFB7 TEX30 IFFO2 RFT1 PDS5A HFE HBA2 PPP1R13L TBX2 ZBED3 FOXRED2 RPS29 PLCD3 PPRC1 RAB29 BNIP2 FAM20B ZNF844 WDR97 FZD4 ZNRF3 GATM DOCK2 CEBPA GRK2 CDKAL1 ZMIZ1 EEF1D NAA15 NUP210 PIGO CLU ZDHHC9 ADA2 RAB2B LAMB3 EMP2 MTFMT PSTPIP2 PATJ KIAA0319L PYROXD2 ATM CLIP2 RRAS MICALL1 GOLGA3 SEC14L4 MAP3K5 AP5Z1 SERPINB9 COL5A1 RAB21 NOL9 OTUD3 NDFIP1 FOXP4 PRSS50 MYO6 NDUFA3 CNTROB TPMT AQP1 PPFIA1 CDC42BPG SZT2 PPP2R5C GNAQ YIPF4 ZMYM3 INTS2 MAVS CNNM2 MTREX PNKD CD5L
